Paper: PMC11368688 (part 32 of 34)
Source: Rummagene, which extracts columns of genes from supplementary tables. Genes are given as human symbols even where the study used another organism, and not in the table's order.

Column: mmc3.xlsx-RPE_subcellular_localisation-Unnamed_1858
Genes (7): CCAR2 HSP90AA1 MAGI2 PPM1B RHBDD1 SEC63 THOC1

Column: mmc3.xlsx-RPE_subcellular_localisation-Unnamed_1859
Genes (7): AFDN DDX23 ETFB NIPBL RTN4IP1 SF3B1 USP14

Column: mmc3.xlsx-RPE_subcellular_localisation-Unnamed_1860
Genes (7): CBX3 GPD1L KRT2 NDUFV3 SLC7A5 TARS2 XRCC5

Column: mmc3.xlsx-RPE_subcellular_localisation-Unnamed_1861
Genes (7): DHX15 GJA1 GPS1 PALS1 RPL4 TAP1 TIAL1

Column: mmc3.xlsx-RPE_subcellular_localisation-Unnamed_1862
Genes (7): AARS1 BDH1 CRKL HIP1 PLOD2 PREP RBM14

Column: mmc3.xlsx-RPE_subcellular_localisation-Unnamed_1863
Genes (7): ANXA6 CTBP2 FIP1L1 NUBP1 RFC4 SV2A VAC14

Column: mmc3.xlsx-RPE_subcellular_localisation-Unnamed_1864
Genes (7): CSPG4 DYNLL1 HNRNPU NME1 PDGFRB THRAP3 UFL1

Column: mmc3.xlsx-RPE_subcellular_localisation-Unnamed_1865
Genes (7): ACAD9 HACD3 HNRNPA2B1 HNRNPA3 PEX11B RANBP2 ZFYVE16

Column: mmc3.xlsx-RPE_subcellular_localisation-Unnamed_1866
Genes (7): EPB41L1 FN1 LOXL1 PDK1 PHGDH TRAPPC8 USP39

Column: mmc3.xlsx-RPE_subcellular_localisation-Unnamed_1867
Genes (7): FAF2 HNRNPD LPCAT1 ME1 PIP4K2C SARNP STT3A

Column: mmc3.xlsx-RPE_subcellular_localisation-Unnamed_1868
Genes (7): DDAH1 GPAA1 GSTO1 PRKDC RBM25 SEC62 SERPINA3

Column: mmc3.xlsx-RPE_subcellular_localisation-Unnamed_1869
Genes (7): ATP5PB LTBP2 NRF1 PFAS RTN4 SYT17 THY1

Column: mmc3.xlsx-RPE_subcellular_localisation-Unnamed_1870
Genes (7): AASS AGK KHDRBS1 PSMF1 SLK TRAM1 UCHL1

Column: mmc3.xlsx-RPE_subcellular_localisation-Unnamed_1871
Genes (7): AP1G1 ATP6AP1 COL18A1 OLA1 PDS5B SNTB2 TMED2

Column: mmc3.xlsx-RPE_subcellular_localisation-Unnamed_1872
Genes (7): CD46 DHCR7 DNASE1L1 ELOB G6PD MTDH PDLIM3

Column: mmc3.xlsx-RPE_subcellular_localisation-Unnamed_1873
Genes (7): CDC42EP4 COTL1 CXADR FLNA FOLR1 SORBS2 TSFM

Column: mmc3.xlsx-RPE_subcellular_localisation-Unnamed_1874
Genes (7): ACTR1A AGPAT4 APP ERGIC1 MLYCD SGCD SLC17A5

Column: mmc3.xlsx-RPE_subcellular_localisation-Unnamed_1875
Genes (7): COX7A2 PAK2 PDLIM7 RAB6B SLC12A2 SLC35B2 UBA1

Column: mmc3.xlsx-RPE_subcellular_localisation-Unnamed_1876
Genes (7): ARFGAP1 CA2 COXFA4L2 EPB41L2 GTF3C1 SLC27A6 SLC30A7

Column: mmc3.xlsx-RPE_subcellular_localisation-Unnamed_1877
Genes (7): ALDH5A1 CNN3 FDPS GNAO1 JUP MAN2B2 UGP2

Column: mmc3.xlsx-RPE_subcellular_localisation-Unnamed_1878
Genes (7): ABCD3 HNRNPH1 LONP2 PC RAB2A TOLLIP TUBB

Column: mmc3.xlsx-RPE_subcellular_localisation-Unnamed_1879
Genes (7): AKR1B1 ATAD1 CRAT FHL1 HVCN1 NSDHL PRDX1

Column: mmc3.xlsx-RPE_subcellular_localisation-Unnamed_1880
Genes (7): CAV1 CLU GOLGA4 MAP2K2 NUP205 TMED5 ZNF207

Column: mmc3.xlsx-RPE_subcellular_localisation-Unnamed_1881
Genes (7): CAMK2D CSE1L GBP1 PRKCD PRPF3 PTBP1 VBP1

Column: mmc3.xlsx-RPE_subcellular_localisation-Unnamed_1882
Genes (7): ACSL4 EXOSC4 GNAQ GOT1 IGF2R MAPK3 TGFB1I1

Column: mmc3.xlsx-RPE_subcellular_localisation-Unnamed_1883
Genes (7): ABCA7 ADK CSTF3 LMBRD1 RPL7 SCRIB SIN3A

Column: mmc3.xlsx-RPE_subcellular_localisation-Unnamed_1884
Genes (7): BCKDK CCT8 CHD4 CNN2 CTBS RAP1GDS1 TLN1

Column: mmc3.xlsx-RPE_subcellular_localisation-Unnamed_1885
Genes (7): BAG2 CAPZA1 CAVIN1 GANAB KTN1 NUP98 SCAF4

Column: mmc3.xlsx-RPE_subcellular_localisation-Unnamed_1886
Genes (7): ACADM HNRNPA0 MVP PPL SFPQ SYP ZDHHC5

Column: mmc3.xlsx-RPE_subcellular_localisation-Unnamed_1887
Genes (7): CHCHD2 DDX18 DVL3 GFPT1 MAOA PDPR PSMA7

Column: mmc3.xlsx-RPE_subcellular_localisation-Unnamed_1888
Genes (7): APPL1 ERGIC3 ERO1A GYG1 PGAM1 TYR UBE2N

Column: mmc3.xlsx-RPE_subcellular_localisation-Unnamed_1889
Genes (7): AP1B1 BRD4 CAST KPNB1 OSTF1 PGM1 SCD5

Column: mmc3.xlsx-RPE_subcellular_localisation-Unnamed_1890
Genes (7): ASH2L BAIAP2 ELMO2 GNAS HACL2 RAD23B YWHAZ

Column: mmc3.xlsx-RPE_subcellular_localisation-Unnamed_1891
Genes (7): ADNP AMFR ATP2B3 BIN1 PLPP3 PTPN11 TMCC2

Column: mmc3.xlsx-RPE_subcellular_localisation-Unnamed_1892
Genes (7): ACSS1 CTBP1 DCPS DDX39B DHCR24 SYNE2 TUBB4B

Column: mmc3.xlsx-RPE_subcellular_localisation-Unnamed_1893
Genes (7): ACBD5 COA7 HNRNPA1 MYEF2 PIP SIAE TES

Column: mmc3.xlsx-RPE_subcellular_localisation-Unnamed_1894
Genes (7): HLA-A HSP90AB1 PALM PDXK SNRNP200 SPCS2 ZC3HC1

Column: mmc3.xlsx-RPE_subcellular_localisation-Unnamed_1895
Genes (7): CSTB CYC1 DPP7 HNRNPAB SNRNP40 SUMF2 TMEM106B

Column: mmc3.xlsx-RPE_subcellular_localisation-Unnamed_1896
Genes (7): DPM1 FKBP10 FNBP4 ILK PRDX6 VMA12 WTAP

Column: mmc3.xlsx-RPE_subcellular_localisation-Unnamed_1897
Genes (7): AGPAT2 CPNE1 DBN1 DDX17 NDUFS3 NUP43 WDR5

Column: mmc3.xlsx-RPE_subcellular_localisation-Unnamed_1898
Genes (7): AP2M1 CAPG PMPCA SMU1 SNRPD2 SSR4 STIP1

Column: mmc3.xlsx-RPE_subcellular_localisation-Unnamed_1899
Genes (7): BAX EDC4 EPS15 GTF3C3 PAFAH1B1 PYCR2 TCP1

Column: mmc3.xlsx-RPE_subcellular_localisation-Unnamed_1900
Genes (7): AP2A1 CDH3 GLS KRT77 MPST RAVER1 SARDH

Column: mmc3.xlsx-RPE_subcellular_localisation-Unnamed_1901
Genes (7): ARFGEF2 DEK FUBP3 GPC1 MYOF PPM1G WDR24

Column: mmc3.xlsx-RPE_subcellular_localisation-Unnamed_1902
Genes (7): PLAA PLD1 SURF4 TUBB4A TUBB6 XRCC6 ZFPL1

Column: mmc3.xlsx-RPE_subcellular_localisation-Unnamed_1903
Genes (7): AGL FERMT2 GHITM HAGH NID1 NUP214 SF3B2

Column: mmc3.xlsx-RPE_subcellular_localisation-Unnamed_1904
Genes (7): AKAP8L ATP6V1H EXOSC2 GNAI1 NCSTN SHMT1 YWHAE

Column: mmc3.xlsx-RPE_subcellular_localisation-Unnamed_1905
Genes (7): ASS1 CUL3 GTF3C2 HAAO PTK2B RAP2B YIF1B

Column: mmc3.xlsx-RPE_subcellular_localisation-Unnamed_1906
Genes (7): CAPN2 CSTA MCCC2 MYO1C NFIX PRPS1 SUPT6H

Column: mmc3.xlsx-RPE_subcellular_localisation-Unnamed_1907
Genes (7): DPYSL3 NUP35 P2RX4 PRMT5 RBBP5 SH3GLB2 TM9SF4

Column: mmc3.xlsx-RPE_subcellular_localisation-Unnamed_1908
Genes (7): AGA BASP1 IWS1 KHSRP PPA2 PPCS TFRC

Column: mmc3.xlsx-RPE_subcellular_localisation-Unnamed_1909
Genes (7): CNTNAP1 CST3 CUX1 GNPDA2 PRELP SET UGDH

Column: mmc3.xlsx-RPE_subcellular_localisation-Unnamed_1910
Genes (7): MSN NUDC POGLUT1 PPME1 PSMD3 PSPC1 SPTAN1

Column: mmc3.xlsx-RPE_subcellular_localisation-Unnamed_1911
Genes (7): ABCA2 ATP6V0A1 CCT3 CNPY3 GSTP1 RAB5B RCN2

Column: mmc3.xlsx-RPE_subcellular_localisation-Unnamed_1912
Genes (6): CAD CTNNB1 DIPK2A GATAD2A STT3B YWHAB

Column: mmc3.xlsx-RPE_subcellular_localisation-Unnamed_1913
Genes (7): ABI2 COL4A2 H1-0 LCMT1 NDUFS5 PKM RAB10

Column: mmc3.xlsx-RPE_subcellular_localisation-Unnamed_1914
Genes (7): ADD1 AK1 ALKBH5 ARID1B DPP3 SLMAP TUBB3

Column: mmc3.xlsx-RPE_subcellular_localisation-Unnamed_1915
Genes (7): ADPRS IFITM3 LONP1 LZTFL1 NPEPPS PTMA TMEM175

Column: mmc3.xlsx-RPE_subcellular_localisation-Unnamed_1916
Genes (7): ARID1A BDH2 BSCL2 MOCS1 NUP54 SEH1L TPM4

Column: mmc3.xlsx-RPE_subcellular_localisation-Unnamed_1917
Genes (6): APEH DDX3X EIF3B EPB41 PPA1 TALDO1

Column: mmc3.xlsx-RPE_subcellular_localisation-Unnamed_1918
Genes (7): CPSF7 FKBP1A MAD2L1 PITPNB SCARB2 STXBP1 UBE2Z

Column: mmc3.xlsx-RPE_subcellular_localisation-Unnamed_1919
Genes (7): ANXA3 ANXA5 KDM1A MATR3 NIBAN2 PXMP2 SLC35F6

Column: mmc3.xlsx-RPE_subcellular_localisation-Unnamed_1920
Genes (7): ABCE1 ARGLU1 LLGL1 PFKM PGK1 SLC12A7 TOP1

Column: mmc3.xlsx-RPE_subcellular_localisation-Unnamed_1921
Genes (7): ALDH3A2 CMBL GLO1 IMPDH2 MTOR SDHA UBAC2

Column: mmc3.xlsx-RPE_subcellular_localisation-Unnamed_1922
Genes (7): GRPEL1 MACF1 NDUFS4 RPL21 SLC25A22 SNU13 YARS1

Column: mmc3.xlsx-RPE_subcellular_localisation-Unnamed_1923
Genes (7): ANXA2 HDAC1 MAGT1 MGLL RPLP2 SUN1 TCERG1

Column: mmc3.xlsx-RPE_subcellular_localisation-Unnamed_1924
Genes (7): HBA1 MAGI2 MAP1B MT-ND1 NCOR2 SRC ZFR

Column: mmc3.xlsx-RPE_subcellular_localisation-Unnamed_1925
Genes (7): ABCB6 ETFB NDUFV1 NPM1 PEF1 SMC3 TFIP11

Column: mmc3.xlsx-RPE_subcellular_localisation-Unnamed_1926
Genes (7): DCTN1 GLYR1 IFI30 NDUFA8 NDUFV3 TRA2A VDAC1

Column: mmc3.xlsx-RPE_subcellular_localisation-Unnamed_1927
Genes (7): FABP5 ITM2C MT-ND4 P4HA2 PRKAR2A RCC1 TAP1

Column: mmc3.xlsx-RPE_subcellular_localisation-Unnamed_1928
Genes (7): CLCN2 COL1A2 CRKL ILF2 KDSR PDIA5 RAB14

Column: mmc3.xlsx-RPE_subcellular_localisation-Unnamed_1929
Genes (7): ANXA6 CISD1 CTR9 ELAVL1 MCCC1 RAD21 SMC1A

Column: mmc3.xlsx-RPE_subcellular_localisation-Unnamed_1930
Genes (7): ABCB8 AK5 CPT1A CTNNBL1 DES PLEC SAR1B

Column: mmc3.xlsx-RPE_subcellular_localisation-Unnamed_1931
Genes (7): ATP6V1G1 KRT19 MARK2 SMARCE1 TCIRG1 THRAP3 TMEM65

Column: mmc3.xlsx-RPE_subcellular_localisation-Unnamed_1932
Genes (7): ALDH1A1 HNRNPA2B1 NOS1AP NUCB1 PRPF31 ROMO1 SRI

Column: mmc3.xlsx-RPE_subcellular_localisation-Unnamed_1933
Genes (7): CD47 EIF4H FN1 MYO7A NFS1 WDFY2 ZYX

Column: mmc3.xlsx-RPE_subcellular_localisation-Unnamed_1934
Genes (7): CFL2 HNRNPH3 MYO1D OGDHL PIP4K2C PRPF40A SLC26A11

Column: mmc3.xlsx-RPE_subcellular_localisation-Unnamed_1935
Genes (7): CCAR1 DLG3 GALNT2 GPAA1 PPP2R1A SEC61A2 SMPD4

Column: mmc3.xlsx-RPE_subcellular_localisation-Unnamed_1936
Genes (7): CLIC4 COL12A1 HPRT1 PARP1 PIK3C2A SSB SYT17

Column: mmc3.xlsx-RPE_subcellular_localisation-Unnamed_1937
Genes (7): AGK CPSF2 FHL2 HMGCL IARS2 LASP1 PRPF6

Column: mmc3.xlsx-RPE_subcellular_localisation-Unnamed_1938
Genes (7): COL18A1 HNRNPM HSPG2 JAM3 RBM4 TGFB2 TIMP3

Column: mmc3.xlsx-RPE_subcellular_localisation-Unnamed_1939
Genes (7): DHCR7 IKBIP NDUFA9 NENF PCYOX1 TAP2 WDR33

Column: mmc3.xlsx-RPE_subcellular_localisation-Unnamed_1940
Genes (7): CPSF6 CREB1 FBN1 NCBP1 NDUFB8 SLC30A1 TBCD

Column: mmc3.xlsx-RPE_subcellular_localisation-Unnamed_1941
Genes (7): ACAT2 CKB FBP2 RBM17 SORBS2 SRSF7 TMPO

Column: mmc3.xlsx-RPE_subcellular_localisation-Unnamed_1942
Genes (7): CCT2 NUCKS1 PADI2 PLEKHA7 PTPMT1 SLC25A12 SMARCC2

Column: mmc3.xlsx-RPE_subcellular_localisation-Unnamed_1943
Genes (7): CYB5R1 IDH3A ITPRID2 MYG1 PPP1CA SDHB SLC17A5

Column: mmc3.xlsx-RPE_subcellular_localisation-Unnamed_1944
Genes (7): CROCC CSRP1 PDLIM7 PPIB RHOF SCRN1 SRRM1

Column: mmc3.xlsx-RPE_subcellular_localisation-Unnamed_1945
Genes (7): AP1M1 CDC73 CLIC1 KDM3B L2HGDH NUDT21 PLS3

Column: mmc3.xlsx-RPE_subcellular_localisation-Unnamed_1946
Genes (7): ADD3 CRK DDAH2 IDH1 SLC27A2 SMCHD1 TPR

Column: mmc3.xlsx-RPE_subcellular_localisation-Unnamed_1947
Genes (7): COL4A1 CUL1 GCN1 GTF3C1 SRP14 TKT UTRN

Column: mmc3.xlsx-RPE_subcellular_localisation-Unnamed_1948
Genes (7): DHX9 EFTUD2 FDPS IGF1R LMNB2 POGLUT2 TUBA1A

Column: mmc3.xlsx-RPE_subcellular_localisation-Unnamed_1949
Genes (7): HLA-C HNRNPH1 PPM1A RLBP1 STRAP UBXN6 VTA1

Column: mmc3.xlsx-RPE_subcellular_localisation-Unnamed_1950
Genes (7): CACYBP HNRNPK HVCN1 MFGE8 NDUFS1 NDUFV2 SLC25A23

Column: mmc3.xlsx-RPE_subcellular_localisation-Unnamed_1951
Genes (7): BGN CLYBL DCAF1 GOLGA4 IQGAP1 NDUFA7 NDUFS2

Column: mmc3.xlsx-RPE_subcellular_localisation-Unnamed_1952
Genes (7): PPT1 PRDX2 PSAT1 PTBP1 SETD3 UFC1 UQCRC2

Column: mmc3.xlsx-RPE_subcellular_localisation-Unnamed_1953
Genes (7): ANXA1 AP2A2 IGF2R KRT16 MAN2B1 NDUFB10 PFDN2

Column: mmc3.xlsx-RPE_subcellular_localisation-Unnamed_1954
Genes (7): ECI1 EXOSC10 GALNT1 IGSF8 SCRIB SMARCA4 SRPRA

Column: mmc3.xlsx-RPE_subcellular_localisation-Unnamed_1955
Genes (7): CHD4 GNL3 HDGF NPC1 PAWR SRM SRRM2

Column: mmc3.xlsx-RPE_subcellular_localisation-Unnamed_1956
Genes (7): ARHGDIA CAVIN1 DDB1 FOXK1 FTL IK NAXE

Column: mmc3.xlsx-RPE_subcellular_localisation-Unnamed_1957
Genes (7): ANK2 C4A EIF4A3 HNRNPUL2 PBXIP1 RBM10 TCOF1

Column: mmc3.xlsx-RPE_subcellular_localisation-Unnamed_1958
Genes (7): CBX8 DYNLRB1 KRT7 PMVK POLR2G RRBP1 TOP2B

Column: mmc3.xlsx-RPE_subcellular_localisation-Unnamed_1959
Genes (7): ACOT7 ADAR H1-10 MYRIP NFIC SFPQ TXNL4A

Column: mmc3.xlsx-RPE_subcellular_localisation-Unnamed_1960
Genes (7): COG6 ECHS1 ERGIC3 H1-5 PFKL RSU1 TRAPPC1

Column: mmc3.xlsx-RPE_subcellular_localisation-Unnamed_1961
Genes (7): ACTL6A AP1B1 BCKDHA GATAD2B HSPA4 NDUFA12 SUGT1

Column: mmc3.xlsx-RPE_subcellular_localisation-Unnamed_1962
Genes (7): AHNAK EMP3 NDUFB1 POLDIP3 RAD23B S100A13 TMED10

Column: mmc3.xlsx-RPE_subcellular_localisation-Unnamed_1963
Genes (7): ANXA11 CKAP4 MAT2A S100A6 SAE1 TMCC2 TMED9

Column: mmc3.xlsx-RPE_subcellular_localisation-Unnamed_1964
Genes (7): BCAM HLA-B MAOB PDS5A RAB11FIP1 S100A7 SYNE2

Column: mmc3.xlsx-RPE_subcellular_localisation-Unnamed_1965
Genes (7): ALDH1A3 DCLK2 GBA2 HMGA1 S100A9 TES TIMM44

Column: mmc3.xlsx-RPE_subcellular_localisation-Unnamed_1966
Genes (7): ASRGL1 FLG PSMB6 SYNGR1 TPM1 TPM2 TWF2

Column: mmc3.xlsx-RPE_subcellular_localisation-Unnamed_1967
Genes (7): ABR APRT EWSR1 MTA1 PRDM16 S100A10 ZC3HC1

Column: mmc3.xlsx-RPE_subcellular_localisation-Unnamed_1968
Genes (7): ATP6AP2 HNRNPAB HNRNPF LHPP SH3BGRL3 SHMT2 TMEM43

Column: mmc3.xlsx-RPE_subcellular_localisation-Unnamed_1969
Genes (7): BSG CELSR2 HINT1 LIG3 SNX27 UBE2L3 WTAP

Column: mmc3.xlsx-RPE_subcellular_localisation-Unnamed_1970
Genes (7): ALG12 BUB3 NAPRT RAC3 SF3B4 UQCRQ WDR5

Column: mmc3.xlsx-RPE_subcellular_localisation-Unnamed_1971
Genes (6): HTRA1 NEXN RANBP1 S100A11 STIP1 THOP1

Column: mmc3.xlsx-RPE_subcellular_localisation-Unnamed_1972
Genes (7): ACP1 ACSF2 ATAD3A EDC4 FASN HSP90AA1 SEC63

Column: mmc3.xlsx-RPE_subcellular_localisation-Unnamed_1973
Genes (7): AP2A1 C1orf35 ECHDC3 MAVS RTN4IP1 SF3B1 SRP9

Column: mmc3.xlsx-RPE_subcellular_localisation-Unnamed_1974
Genes (7): ACOT9 CBX3 HK1 MYOF RHOB RPRD2 STX8

Column: mmc3.xlsx-RPE_subcellular_localisation-Unnamed_1975
Genes (7): AGRN ATP6V1C2 DHX15 GNB2 ILF3 TIAL1 XRCC6

Column: mmc3.xlsx-RPE_subcellular_localisation-Unnamed_1976
Genes (7): HIP1 NDRG1 NUP214 PRKCB PRNP SV2A VPS54

Column: mmc3.xlsx-RPE_subcellular_localisation-Unnamed_1977
Genes (7): ASPH ATP6V1H CEBPB FIP1L1 GPI RALB UFL1

Column: mmc3.xlsx-RPE_subcellular_localisation-Unnamed_1978
Genes (7): GTF3C2 IPO7 NME1 PCBP1 PEX11B TBL1XR1 UBXN4

Column: mmc3.xlsx-RPE_subcellular_localisation-Unnamed_1979
Genes (7): DHX30 DSP LNPK MYO1C PHGDH SF3B3 ZFYVE16

Column: mmc3.xlsx-RPE_subcellular_localisation-Unnamed_1980
Genes (7): BCAS2 EPB41L1 P2RX4 PDHA1 RAB5A TMED7 YWHAG

Column: mmc3.xlsx-RPE_subcellular_localisation-Unnamed_1981
Genes (7): AHNAK2 ATP6V1A DKC1 GPX1 NDUFB6 SARNP TBCA

Column: mmc3.xlsx-RPE_subcellular_localisation-Unnamed_1982
Genes (7): ALDH1L1 ATP5PB KRT6A PNPLA6 SEC62 TFRC UQCRFS1

Column: mmc3.xlsx-RPE_subcellular_localisation-Unnamed_1983
Genes (7): ATP6AP1 CISD2 MAP4 RAB33B RHOBTB3 RTN4 WDR26

Column: mmc3.xlsx-RPE_subcellular_localisation-Unnamed_1984
Genes (7): CCNA2 CUX1 MTAP PPIH PSMF1 RBM15 RFC5

Column: mmc3.xlsx-RPE_subcellular_localisation-Unnamed_1985
Genes (7): ASPSCR1 DNASE1L1 ERLIN1 GDI2 MSN NDUFS6 SNTB2

Column: mmc3.xlsx-RPE_subcellular_localisation-Unnamed_1986
Genes (7): FASTKD5 FLNA IQGAP2 MTDH NUDT16L1 PDCD6IP RAB5B

Column: mmc3.xlsx-RPE_subcellular_localisation-Unnamed_1987
Genes (7): CDC42EP4 COX7A2 CTNND2 MBD3 MOSPD2 MYLK PCYOX1L

Column: mmc3.xlsx-RPE_subcellular_localisation-Unnamed_1988
Genes (7): CARS1 FKBP7 GATAD2A GGCT RAMAC SGCD SLC30A7

Column: mmc3.xlsx-RPE_subcellular_localisation-Unnamed_1989
Genes (7): ABCD3 EGFR MYH10 NAP1L4 PDHB STXBP2 UBA1

Column: mmc3.xlsx-RPE_subcellular_localisation-Unnamed_1990
Genes (7): CCT6A COL4A2 EPB41L2 NSDHL RCOR3 SERPINB9 TBL2

Column: mmc3.xlsx-RPE_subcellular_localisation-Unnamed_1991
Genes (7): DPP3 INPP5K NONO PSIP1 RPTOR TMED5 UGP2

Column: mmc3.xlsx-RPE_subcellular_localisation-Unnamed_1992
Genes (7): ATP6V1B2 GBP1 LONP1 SBF1 SERPINA1 TUBB U2AF2

Column: mmc3.xlsx-RPE_subcellular_localisation-Unnamed_1993
Genes (7): ATAD1 BSCL2 ERLIN2 GOLGA2 IDH3B LMBRD1 RPL13

Column: mmc3.xlsx-RPE_subcellular_localisation-Unnamed_1994
Genes (7): CAV1 CTBS DUT GLUL NDUFB9 SLC2A1 UBE2Z

Column: mmc3.xlsx-RPE_subcellular_localisation-Unnamed_1995
Genes (7): CAMK2D EEF2 FDXR FUBP1 MATR3 PFKP PLIN2

Column: mmc3.xlsx-RPE_subcellular_localisation-Unnamed_1996
Genes (7): ACADM ACSL4 DDX46 GLDC GLUD1 MMP14 TOP1

Column: mmc3.xlsx-RPE_subcellular_localisation-Unnamed_1997
Genes (7): IL33 LIN7C MTOR PGAM1 PODN RPL7 TRA2B

Column: mmc3.xlsx-RPE_subcellular_localisation-Unnamed_1998
Genes (7): ATP8A1 HSD17B12 KRT17 MACF1 NDUFA5 PGM1 RAP1GDS1

Column: mmc3.xlsx-RPE_subcellular_localisation-Unnamed_1999
Genes (7): CPPED1 GANAB GNAS GPD2 MAGT1 SSRP1 VAPB

Column: mmc3.xlsx-RPE_subcellular_localisation-Unnamed_2000
Genes (7): AASDHPPT ANP32A GMPPB MT-ND1 PPL SMARCA1 YWHAQ

Column: mmc3.xlsx-RPE_subcellular_localisation-Unnamed_2001
Genes (6): MAOA MTA2 PGM2 PLPP3 PPP2R5D SMC3

Column: mmc3.xlsx-RPE_subcellular_localisation-Unnamed_2002
Genes (7): CLTB DCTN1 DHCR24 FADS3 GYG1 PARP4 SRPRB

Column: mmc3.xlsx-RPE_subcellular_localisation-Unnamed_2003
Genes (7): ACO1 CALD1 CDC5L EI24 NSFL1C OSTF1 SOD3

Column: mmc3.xlsx-RPE_subcellular_localisation-Unnamed_2004
Genes (7): ASH2L COA7 DPYSL2 IGF2BP2 KIF21A MYL9 U2SURP

Column: mmc3.xlsx-RPE_subcellular_localisation-Unnamed_2005
Genes (7): FSCN1 HCFC1 HSP90AB1 MT-ND4 PARK7 PDCD4 PTPN11

Column: mmc3.xlsx-RPE_subcellular_localisation-Unnamed_2006
Genes (7): BANF1 CD9 DPP7 GPM6A ILF2 NDUFA6 TUBB4B

Column: mmc3.xlsx-RPE_subcellular_localisation-Unnamed_2007
Genes (7): CCT5 CTR9 DPM1 GFM1 HNRNPA1 PSME1 SART1

Column: mmc3.xlsx-RPE_subcellular_localisation-Unnamed_2008
Genes (7): AGPAT2 CTNNBL1 DLAT FECH PALM PSMC5 SUCLG2

Column: mmc3.xlsx-RPE_subcellular_localisation-Unnamed_2009
Genes (7): ANK3 KRT18 KRT19 NUDT5 NUP93 PMPCA SUMF2

Column: mmc3.xlsx-RPE_subcellular_localisation-Unnamed_2010
Genes (7): CCAR2 EPS15 NCBP3 NOS1AP POR PRDX6 SLC2A13

Column: mmc3.xlsx-RPE_subcellular_localisation-Unnamed_2011
Genes (6): ABHD14B CD47 COL5A1 DDX23 DSC2 NUP43

Column: mmc3.xlsx-RPE_subcellular_localisation-Unnamed_2012
Genes (7): KRT2 NDUFC2 SARDH SLC26A11 SNRPD2 TSN ZMYND8

Column: mmc3.xlsx-RPE_subcellular_localisation-Unnamed_2013
Genes (7): ACAD8 CMPK1 EXOSC8 GALNT2 PYCR2 RPL4 SRSF10

Column: mmc3.xlsx-RPE_subcellular_localisation-Unnamed_2014
Genes (7): ARFGEF2 KRT77 PARP1 PKP4 RBM14 TFAM VPS26B

Column: mmc3.xlsx-RPE_subcellular_localisation-Unnamed_2015
Genes (7): CTBP2 HSD17B4 IARS2 PPM1G QDPR RHBDD1 SURF4

Column: mmc3.xlsx-RPE_subcellular_localisation-Unnamed_2016
Genes (7): AFDN CSPG4 GTF3C5 PDK2 PLD1 SLC25A4 TGFB2

Column: mmc3.xlsx-RPE_subcellular_localisation-Unnamed_2017
Genes (7): ACAD9 ALYREF FERMT2 GHITM GPS1 NENF TJP1

Column: mmc3.xlsx-RPE_subcellular_localisation-Unnamed_2018
Genes (7): BDH1 FARSB GNAI1 GTF3C4 LRPAP1 SLC30A1 USP39

Column: mmc3.xlsx-RPE_subcellular_localisation-Unnamed_2019
Genes (7): DDX41 DYNLL1 EXOSC2 HNRNPD HSPB8 NUCKS1 YIF1B

Column: mmc3.xlsx-RPE_subcellular_localisation-Unnamed_2020
Genes (7): CYB5R1 MACROH2A1 MCCC2 PDK1 POLR1C PPM1B PRKDC

Column: mmc3.xlsx-RPE_subcellular_localisation-Unnamed_2021
Genes (7): ASS1 DPYSL3 LMOD1 MTX3 NIPBL PFAS STT3A

Column: mmc3.xlsx-RPE_subcellular_localisation-Unnamed_2022
Genes (7): CSRP1 GPD1L KHDRBS1 PLRG1 PPA2 SERPINA3 SET

Column: mmc3.xlsx-RPE_subcellular_localisation-Unnamed_2023
Genes (7): CDC73 GJA1 NME1-NME2 PDS5B PRELP SPTAN1 SRP19

Column: mmc3.xlsx-RPE_subcellular_localisation-Unnamed_2024
Genes (7): CD46 CNPY3 NRF1 PALLD PLOD2 PSPC1 TPR

Column: mmc3.xlsx-RPE_subcellular_localisation-Unnamed_2025
Genes (7): ABCA2 ANXA7 ERBIN NUBP1 PICALM TSFM UTRN

Column: mmc3.xlsx-RPE_subcellular_localisation-Unnamed_2026
Genes (7): AASS AGPAT4 CDKN2AIP CTNNB1 DHX9 HNRNPU NDUFS5

Column: mmc3.xlsx-RPE_subcellular_localisation-Unnamed_2027
Genes (7): CSTF2 H1-0 PAK2 PLXNA1 RAI14 RANBP2 VTA1

Column: mmc3.xlsx-RPE_subcellular_localisation-Unnamed_2028
Genes (7): AP1G1 ARFGAP1 ARID1B CACYBP SF3A3 SPCS3 TRAPPC8

Column: mmc3.xlsx-RPE_subcellular_localisation-Unnamed_2029
Genes (7): ALDH5A1 DDR2 G6PD LPCAT1 PTMA RPL30 TSPAN6

Column: mmc3.xlsx-RPE_subcellular_localisation-Unnamed_2030
Genes (7): ADPRS DDAH1 DGLUCY HYDIN NDUFS2 TOLLIP TPM4

Column: mmc3.xlsx-RPE_subcellular_localisation-Unnamed_2031
Genes (7): CRAT EPB41 FOLR1 MOCS1 PFDN2 THY1 UBR5

Column: mmc3.xlsx-RPE_subcellular_localisation-Unnamed_2032
Genes (7): CLU CPSF7 CYRIB ERGIC1 HDGF PPA1 UCHL1

Column: mmc3.xlsx-RPE_subcellular_localisation-Unnamed_2033
Genes (7): HDAC2 MACROH2A2 NES OLA1 PRPF3 SLC35B2 SLC35F6

Column: mmc3.xlsx-RPE_subcellular_localisation-Unnamed_2034
Genes (7): COXFA4L2 EXOSC4 NAXE PDLIM3 PFKM STXBP1 UQCRB

Column: mmc3.xlsx-RPE_subcellular_localisation-Unnamed_2035
Genes (7): ALDH3A2 API5 CNP CSTF3 CXADR NIBAN2 PBXIP1

Column: mmc3.xlsx-RPE_subcellular_localisation-Unnamed_2036
Genes (7): APP CFL1 JUP PGK1 PMVK RPL21 TLN1

Column: mmc3.xlsx-RPE_subcellular_localisation-Unnamed_2037
Genes (7): ADAR ANXA2 CKAP5 GLO1 NUP98 PC RAB6B

Column: mmc3.xlsx-RPE_subcellular_localisation-Unnamed_2038
Genes (7): CA2 CRYAB ECHS1 HDAC1 HNRNPA0 MAGI2 NIT2

Column: mmc3.xlsx-RPE_subcellular_localisation-Unnamed_2039
Genes (7): DVL3 ETFB FHL1 GATAD2B MAN2B2 RNH1 SCAI

Column: mmc3.xlsx-RPE_subcellular_localisation-Unnamed_2040
Genes (7): LONP2 NDUFV3 PUF60 S100A13 SRC SYNPO UBE2N

Column: mmc3.xlsx-RPE_subcellular_localisation-Unnamed_2041
Genes (7): ACTN1 AKR1B1 BAIAP2 PEF1 S100A6 SERPINH1 TAP1

Column: mmc3.xlsx-RPE_subcellular_localisation-Unnamed_2042
Genes (7): CRKL HSPA2 NUP205 PAFAH1B2 S100A7 SRSF3 USP9X

Column: mmc3.xlsx-RPE_subcellular_localisation-Unnamed_2043
Genes (7): ANXA6 BIN1 NDUFA8 PRKCD S100A9 TOR1AIP1 VBP1

Column: mmc3.xlsx-RPE_subcellular_localisation-Unnamed_2044
Genes (7): ACSS1 AK5 CELF1 FLG GNAQ KRT80 SRSF4

Column: mmc3.xlsx-RPE_subcellular_localisation-Unnamed_2045
Genes (7): ADK LHPP MYEF2 NXF1 PPP3CB RCC1 THRAP3

Column: mmc3.xlsx-RPE_subcellular_localisation-Unnamed_2046
Genes (7): BCKDK CCT8 CYB5R2 HNRNPA2B1 RAB14 SNRNP200 SNX27

Column: mmc3.xlsx-RPE_subcellular_localisation-Unnamed_2047
Genes (7): BUB3 CYC1 DAAM1 FN1 MDH1 SCAF4 SMPDL3B

Column: mmc3.xlsx-RPE_subcellular_localisation-Unnamed_2048
Genes (7): ALDOA CISD1 FKBP10 PGAM5 PIP4K2C SEC63 ZDHHC5

Column: mmc3.xlsx-RPE_subcellular_localisation-Unnamed_2049
Genes (7): ATP6V1G1 CPNE1 GPAA1 KTN1 PDPR RTN4IP1 ZC3H11A

Column: mmc3.xlsx-RPE_subcellular_localisation-Unnamed_2050
Genes (7): APPL1 CDK5RAP3 MVP ROMO1 RPRD2 SSR4 SYT17

Column: mmc3.xlsx-RPE_subcellular_localisation-Unnamed_2051
Genes (7): AGK CHCHD2 KPNB1 NFS1 TCP1 TIAL1 ZCCHC8

Column: mmc3.xlsx-RPE_subcellular_localisation-Unnamed_2052
Genes (7): COL18A1 ELMO2 FKBP9 GLS OGDHL SULT1A1 SV2A

Column: mmc3.xlsx-RPE_subcellular_localisation-Unnamed_2053
Genes (7): AMFR CHERP DHCR7 ERO1A GYS1 PRPF4 UFL1

Column: mmc3.xlsx-RPE_subcellular_localisation-Unnamed_2054
Genes (7): CAMK2B CLIC4 CTBP1 FUBP3 ME3 PEX11B TBCD

Column: mmc3.xlsx-RPE_subcellular_localisation-Unnamed_2055
Genes (7): BCAS2 CAST FNDC3A HMGCL PIP SORBS2 TUBB6

Column: mmc3.xlsx-RPE_subcellular_localisation-Unnamed_2056
Genes (7): CAND1 DKC1 HECW1 HNRNPR PDXK PLEKHA7 SF3B2

Column: mmc3.xlsx-RPE_subcellular_localisation-Unnamed_2057
Genes (7): ATP5PB CSTB DAG1 RING1 SHMT1 SLC17A5 YWHAZ

Column: mmc3.xlsx-RPE_subcellular_localisation-Unnamed_2058
Genes (7): ATP6AP1 HSPG2 HTATSF1 LDHB PDLIM7 RAP2B VMA12

Column: mmc3.xlsx-RPE_subcellular_localisation-Unnamed_2059
Genes (7): CELF2 DBN1 DDX39B PLS3 RBM15 SUPT6H TAP2

Column: mmc3.xlsx-RPE_subcellular_localisation-Unnamed_2060
Genes (7): ACBD5 ADD3 AZGP1 DNASE1L1 NCBP1 PRMT5 SUDS3

Column: mmc3.xlsx-RPE_subcellular_localisation-Unnamed_2061
Genes (7): AP2M1 BASP1 FBP2 FLNA GTF3C1 MYH11 NUP153

Column: mmc3.xlsx-RPE_subcellular_localisation-Unnamed_2062
Genes (7): ACTR1A BAX FDPS OTUB1 PADI2 PGM5 UGDH

Column: mmc3.xlsx-RPE_subcellular_localisation-Unnamed_2063
Genes (7): ATP1A3 COX7A2 HLA-A HNRNPH1 NUDC RAVER1 SDHB

Column: mmc3.xlsx-RPE_subcellular_localisation-Unnamed_2064
Genes (7): CLIC1 COL11A1 HVCN1 RCN2 RPS8 USO1 WDR24

Column: mmc3.xlsx-RPE_subcellular_localisation-Unnamed_2065
Genes (7): AP1S2 COL4A1 DIPK2A GOLGA4 SLC30A7 TMEM106B ZFPL1

Column: mmc3.xlsx-RPE_subcellular_localisation-Unnamed_2066
Genes (7): AGL CNN3 CTSV ILK PKM POGLUT2 PTBP1

Column: mmc3.xlsx-RPE_subcellular_localisation-Unnamed_2067
Genes (7): ABCD3 HLA-C IGF2R NCSTN PAFAH1B1 RRP12 TUBB3

Column: mmc3.xlsx-RPE_subcellular_localisation-Unnamed_2068
Genes (7): FARSA HAAO HNRNPK MPST NSDHL SCRIB SLC25A10

Column: mmc3.xlsx-RPE_subcellular_localisation-Unnamed_2069
Genes (7): CAPN2 CHD4 CLYBL ERMN NPEPPS RPL18 TMED5

Column: mmc3.xlsx-RPE_subcellular_localisation-Unnamed_2070
Genes (7): CAVIN1 CTNNAL1 DHX16 FRZB GBP1 NUP37 PLAA

Column: mmc3.xlsx-RPE_subcellular_localisation-Unnamed_2071
Genes (7): ANK2 ARID1A DNM1L HAGH LMBRD1 NUP35 PPP1R10

Column: mmc3.xlsx-RPE_subcellular_localisation-Unnamed_2072
Genes (7): AKAP8L CTBS DYNLRB1 GNL1 IWS1 KRT8 TALDO1

Column: mmc3.xlsx-RPE_subcellular_localisation-Unnamed_2073
Genes (7): ANXA1 FUBP1 GNPDA2 PITPNB PTK2B SFPQ TWF1

Column: mmc3.xlsx-RPE_subcellular_localisation-Unnamed_2074
Genes (7): ACADM ALDH6A1 EXOSC10 GFPT1 MBP POGLUT1 PXMP2

Column: mmc3.xlsx-RPE_subcellular_localisation-Unnamed_2075
Genes (7): ERGIC3 LLGL1 PGAM1 PPP4R3A RNPEP TM9SF4 XRN2

Column: mmc3.xlsx-RPE_subcellular_localisation-Unnamed_2076
Genes (7): AP1B1 DDT ERH IGFBP7 IMPDH2 NMNAT1 PGM1

Column: mmc3.xlsx-RPE_subcellular_localisation-Unnamed_2077
Genes (7): CAMK2A CCT3 CLSTN1 CRMP1 GNAS HNRNPC RAD23B

Column: mmc3.xlsx-RPE_subcellular_localisation-Unnamed_2078
Genes (7): CST3 FTL SMARCA1 SRP54 STT3B TACC1 TMCC2

Column: mmc3.xlsx-RPE_subcellular_localisation-Unnamed_2079
Genes (7): ABI2 GSTP1 ISCA2 PLPP3 SF1 SLC25A22 SYNE2

Column: mmc3.xlsx-RPE_subcellular_localisation-Unnamed_2080
Genes (6): DHCR24 RPLP2 SLMAP SRSF5 TCOF1 TES

Column: mmc3.xlsx-RPE_subcellular_localisation-Unnamed_2081
Genes (7): CDC5L HBA1 LCMT1 LZTFL1 RBM15B RRBP1 TPM1

Column: mmc3.xlsx-RPE_subcellular_localisation-Unnamed_2082
Genes (7): ACOT7 BDH2 COA7 COX4I1 NDUFV1 RABGGTA ZC3HC1

Column: mmc3.xlsx-RPE_subcellular_localisation-Unnamed_2083
Genes (7): APEH GLYR1 HNRNPAB HSP90AB1 NUP88 PAICS SLC3A2

Column: mmc3.xlsx-RPE_subcellular_localisation-Unnamed_2084
Genes (7): ANKFY1 DPP7 IFITM3 ITM2C MAD2L1 RSU1 WTAP

Column: mmc3.xlsx-RPE_subcellular_localisation-Unnamed_2085
Genes (7): AHNAK ANXA5 DPM1 GTF2I PDIA5 SEH1L WDR5

Column: mmc3.xlsx-RPE_subcellular_localisation-Unnamed_2086
Genes (7): ABCE1 AGPAT2 CKAP4 DDX3X PRPF8 SMC1A STIP1

Column: mmc3.xlsx-RPE_subcellular_localisation-Unnamed_2087
Genes (7): EDIL3 ELN MAOB PLEC PMPCA SIRPA VEZF1

Column: mmc3.xlsx-RPE_subcellular_localisation-Unnamed_2088
Genes (7): ANP32E EDC4 EPS15 FKBP1A GBA2 NDUFS4 SMARCE1

Column: mmc3.xlsx-RPE_subcellular_localisation-Unnamed_2089
Genes (7): AP2A1 APRT ARGLU1 PRPF31 SARDH SEC22B TCERG1

Column: mmc3.xlsx-RPE_subcellular_localisation-Unnamed_2090
Genes (7): ATP6AP2 CMPK1 COLEC12 MAP1B MYOF RPL26 ZYX

Column: mmc3.xlsx-RPE_subcellular_localisation-Unnamed_2091
Genes (7): ARFGEF2 MYO1D NPM1 NUP160 SLC16A3 UBAC2 XRCC6

Column: mmc3.xlsx-RPE_subcellular_localisation-Unnamed_2092
Genes (7): AKAP12 CDK11B DAGLB LIG3 NUP214 PPP2R1A SURF4

Column: mmc3.xlsx-RPE_subcellular_localisation-Unnamed_2093
Genes (7): ATP6V1H COL12A1 DDX42 GTF3C5 IFI30 TRA2A UQCRQ

Column: mmc3.xlsx-RPE_subcellular_localisation-Unnamed_2094
Genes (7): ATAD3A FABP5 GHITM GTF3C2 LASP1 P4HA2 RPL27

Column: mmc3.xlsx-RPE_subcellular_localisation-Unnamed_2095
Genes (7): COL1A2 GTF3C4 HNRNPM KIF2A MYO1C PCNA PRKCSH

Column: mmc3.xlsx-RPE_subcellular_localisation-Unnamed_2096
Genes (7): ECHDC3 EXOSC2 KDSR LSM4 P2RX4 RAD21 WDR33

Column: mmc3.xlsx-RPE_subcellular_localisation-Unnamed_2097
Genes (7): ABCB8 ACOT9 AHNAK2 ELAVL1 MAT2B POLR1C SUPT5H

Column: mmc3.xlsx-RPE_subcellular_localisation-Unnamed_2098
Genes (7): AGRN EMG1 FBN1 SAR1B SET TFRC TMEM65

Column: mmc3.xlsx-RPE_subcellular_localisation-Unnamed_2099
Genes (7): ALDH1A1 CNDP2 MAP4 MARK2 PRNP SLC35E1 SPTAN1

Column: mmc3.xlsx-RPE_subcellular_localisation-Unnamed_2100
Genes (7): ASPH BLVRA CNPY3 COL14A1 CUX1 NUP62 SRSF7

Column: mmc3.xlsx-RPE_subcellular_localisation-Unnamed_2101
Genes (7): MSN NDUFS5 PAK1IP1 PTGR1 PTPMT1 SUGP2 WDFY2

Column: mmc3.xlsx-RPE_subcellular_localisation-Unnamed_2102
Genes (7): CFL2 CSTF2 IPO7 NUCB1 PPP1CA RAB5B SARS2

Column: mmc3.xlsx-RPE_subcellular_localisation-Unnamed_2103
Genes (7): DSP MYLK MYO7A SEC61A2 SF3A3 SNRNP70 SRRM1

Column: mmc3.xlsx-RPE_subcellular_localisation-Unnamed_2104
Genes (7): ADPRS EIF4A2 GATAD2A H6PD HPRT1 PDHA1 SMPD4
